Paper: PMC5636827
Source: Rummagene, which extracts columns of genes from supplementary tables. Genes are given as human symbols even where the study used another organism, and not in the table's order.

Column: 41598_2017_13441_MOESM2_ESM.xlsx-proteinGroupsNudCD1_GFP-Gene_names; 41598_2017_13441_MOESM2_ESM.xlsx-proteinGroupsNudCD1_GFP-Gene_names_1
Caption: We investigated NudCD**1**  Supplementary Table 1
Genes (1503): LRRC63, MRPL18, DKC1, EXD3, ABCC9, PAIP1, APOBEC3F, DSC3, EXOSC6, ERBIN, MCM5, EIF2S1, SYNCRIP, SEC24B, RPL22L1, BTAF1, LAMC1, YTHDF3, NUP88, LASP1, WWP1, PHGDH, EVPL, CACNA1D, DNAJB1, SDF2, MRPS6, SF3B3, PSMB1, TMCO1, CTNNB1, TRAPPC9, HK2, SNRNP200, FMR1, RANGAP1, RPL28, TPI1, CDON, CIT, NOP2, QKI, LDB2, YWHAG, LRRC14, HSPG2, C8orf33, GCA, ACAT1, CORO1C, AP2B1, AGO1, EHD1, ASL, PDLIM4, RPL9, BLM, RPS7, DDX17, RPL34, SMC3, ATP1A3, NCBP1, EBNA1BP2, DNAJC10, STAU2, RPL23, PCID2, NOB1, ABCD3, TRAF2, NDUFS3, KHSRP, MIOS, PNO1, HNRNPD, TIMM44, SRSF2, RBM12, SDHA, FADS2, EIF4E, SLC25A6, PHB2, STK32B, CRTAP, RPN1, NIPSNAP2, ABCF1, FHL3, ACOT9, PRMT5, MRPL45, KIAA1549L, PHETA1, PRKAG1, XPO1, SPATA20, CTCF, RPL35, FEZ2, NPM1, IARS1, PYGB, CHD5, SF3B4, TIMMDC1, TUBGCP6, TRIM56, SMARCA4, AGO4, EIF3E, MRPL3, PCBP2, AKAP8, DCAF13, SERPINB3, NUP188, RPS29, WDR77, KIF2A, AGRN, TAGLN2, CAV1, SPCS3, PRPF8, SSBP1, IPO9, PLEC, NGDN, DHX57, PTBP3, YTHDF1, PHAX, DCD, UNC79, TRIOBP, TRAPPC6B, EIF4G2, MRPS25, MCM4, HSP90AA1, BLVRA, SRPK1, ADH7, FLNC, GDI2, EFTUD2, CKMT1A, DHX8, WBP11, SARS2, FAM91A1, MIMS1, KRT18, VDAC1, H1-10, CPSF4, MIF, SLIRP, MRPL37, XRN1, HSD17B4, AP2M1, GFPT1, EIF5B, MRPL38, CLEC11A, PSMD5, CDC5L, KPNB1, POLR2C, GRAMD1A, CCS, MRPS10, CTSB, ARF5, SF1, CCT3, EHD4, DCTN2, RSL1D1, TUBB4B, EXOSC7, PC, ARCN1, DTX3L, PLOD2, NUP155, DNPEP, RACK1, SNRPA1, GTPBP1, PTPN23, CSTB, TTC21B, ALYREF, SEC24A, ZYX, NPM3, PARP1, RAN, VIRMA, MED24, RPL7L1, SAR1A, OAS3, RTCB, GAPDH, RFC2, SKIC2, PPP1CA, AIMP1, ZCCHC3, SIRT3, SMARCE1, ZG16B, MRPL11, RPS5, RPS21, SSC4D, NOL6, RPS6, KIF26B, RPS27L, RPS14, CDC45, APOBEC3C, TINAGL1, TIMM21, RNF213, POLR2G, PCDH9, CBR1, MAT2A, MRPS9, MRPS31, USP10, NUP54, SHKBP1, EEF2, VIM, PGRMC1, DEK, H1-1, SRM, SACK1H, STAU1, SPNS1, PDP1, DCTN4, MED27, PPIB, PRRC2A, EIF3B, PAICS, CTNND1, TRAPPC10, NFS1, PDHB, DNAJA3, PABPC1, TIMM50, LYAR, RALY, VDAC2, NMD3, MOGS, SFXN1, TG, MUC5AC, AP3S1, RPS4X, MTHFD2, GPRC5A, TCAF1, MVP, PRPF40A, ACP3, P4HB, SAV1, CFL1, CLU, VCP, QPCTL, CORO2A, COPA, PRDX2, RPS15A, DDX5, POLR2H, KRT19, PRPF19, TNIK, NACA, MRPS22, AHNAK, NDUFA9, U2AF2, TOMM22, FTSJ3, CPNE2, BCL7C, SNX9, CSTF3, BAG4, AZGP1, ENO1, MED16, PPP3CA, UBTF, RPL15, RPL12, KMT2D, PLOD1, IQCN, BCLAF1, LMNA, NOP58, DLD, HSPA4, LIN7C, FAU, MRPL13, DSG1, FLNA, CPSF7, MRPS14, RPL10A, TRIM47, HP, MRPS7, SNX1, ESYT2, FKBP10, PID1, CALML5, GRPEL1, PYCR2, ACTG1, CRYAB, ELP3, MRPS33, EIF4B, SMCHD1, SND1, CCT2, GTF3C2, GAPDHS, AARS2, PLRG1, PYGM, CCT6A, RPL6, SFN, PAF1, MTHFD1L, PARD3, H1-0, MED20, MED1, LAS1L, LTF, SRSF5, PLBD2, MOCOS, TUBA4A, SIRT6, PPP2R1A, PLOD3, SNRPF, DDX47, ATP5F1C, TSGA10, DDX21, SON, TUBB, TCF20, FECH, SEH1L, RAB34, SPTBN1, DPM1, RPL3, APOBEC3B, RPS13, SLC25A12, ERP44, KHDRBS3, RPS8, H4C1, FBXO24, MED11, ANXA5, SNX2, RPS28, FAM120A, TRUB2, PKM, EHD3, HSPA1L, ENGASE, RPL35A, DERL1, DNAH7, HNRNPK, TRIP6, ACTN4, YTHDC2, CYRIB, YARS2, NAGK, TUBB6, RNH1, RPS23, NCOA3, POLR1C, ERLIN2, MYO1B, ACLY, DDOST, EXOSC3, GCLM, PCMT1, RPS24, NXF1, RPL5, RBMS1, IFI16, RPP30, SF3A2, SLC2A1, PCDH15, BRIX1, FASN, TRIM68, SLC25A29, IPO7, MRPL12, FBLN1, YWHAB, LBR, MRPL47, TUFM, USP7, YWHAE, PPAT, FARS2, FASTKD2, FAR1, DDX27, MAT2B, ACTN1, WDR6, CAVIN1, MAGED1, RPTOR, TOMM40, ALDH1B1, MYH13, ANXA1, RPS3, YBX1, LAMB3, DOCK7, MRPS28, MCAT, ZNF106, TIA1, STOML2, COPB1, PPME1, CUL2, OXA1L, APOB, KCTD21, MCM3, CPNE3, TUBA1A, MRPL50, AGO3, NT5DC2, MTREX, COLGALT1, AIFM2, PDPR, DHX30, TFAM, TRA2B, RPL30, MAGEA4, PDCD6, COPB2, MFN2, CCT5, GUCY1A1, TARDBP, CBFB, CASP14, PRDX1, MYO1C, DYNLL2, ADAR, ATP6V1H, RTRAF, RAMAC, DIMT1, RPA3, TRMT112, RCN1, TUBB2A, USP15, RBM3, HNRNPH2, DHX32, ARG1, HSPA9, POLDIP2, NSDHL, AGK, RPL18, PSMA5, EP300, SPATS2L, S100A7, RPF2, ACTA2, EXOSC9, SS18L1, HNRNPH3, SMARCA5, PSMD2, FUBP1, ASCC3, TBL3, SUPT5H, SMARCD3, NUCLEOLIN, AP1G2, EDEM3, ELOC, CPSF3, IL16, NUP107, NOS2, CCN1, TRMT6, HNRNPF, RPS27, SNRNP40, SMARCB1, TSLIG2, KPRP, ALS2, RPL22, SNX8, EIF4G1, HMGA1, DPYSL2, CRLF3, NARS1, SMARCC2, CAPN1, DAZAP1, TECR, SUPV3L1, SQOR, SPTLC1, TUBB2B, SNRPN, RCC2, FN3KRP, OCIAD2, PABPN1, SNRPA, MAD2L1, LARS1, AFG2B, MED14, SLC25A24, PSMG2, HNRNPDL, RPS25, ATP5F1B, HSPB1, MYH9, FXR2, ABCB11, HSPA1A, MRPL23, HADHA, UTS2, BLTP3B, POLR2B, CCNC, EEF1G, SSBP3, SNRNP70, MMS19, IFIT5, ZFR, NTPCR, OSBPL10, MRPL21, UGGT1, JAKMIP3, HSD17B11, PTPN2, DBN1, CTBP2, TRIM25, POLRMT, SLC1A5, SEC16A, EIF4A1, ZC3HAV1, CDK1, YLPM1, NOA1, KARS1, LARP4, MCM7, RPL11, HELZ, RBMX, SSR4, XRCC6, KIF7, AHCTF1, DDX1, PFKL, TRIM5, MED13, ADSL, MACF1, RBM12B, PARP2, PIGT, HDLBP, LAMA5, RPL4, PYCR1, CLTB, DSTN, CMAS, TRAPPC3, YBX3, CCAR2, GSN, MDN1, CAPZA1, MAP2K3, ZNFX1, ZC3H18, PRDX3, ATP5PO, LANCL1, RECQL, HNRNPL, RPA1, EXOSC2, COPG2, MTERF3, CBFA2T2, MEMO1, RPS20, CAPNS1, CSNK1A1, MOV10, CARM1, SMC2, UQCRC2, ABLIM1, SSR1, ACACA, PES1, CYC1, CPSF1, ALDH16A1, GRSF1, EIF2S2, ZFYVE26, VDAC3, LGALS7, CYFIP1, HSPH1, MRPS27, MAGEB2, ATP10B, SLC35E1, EP400, SLC16A1, SRSF1, FBN2, LARP7, SEC61A1, AARS1, GCDH, NME4, YTHDF2, FAF2, PARP9, MRPS24, SSB, RCBTB1, PIWIL1, DAP3, LSM14B, UBASH3B, ATP5F1A, RYR2, MGST3, RBM17, SNRPE, CAND1, SRBD1, LUC7L2, DERA, DHRS2, POLR2E, EIF2AK2, SNRPD1, DNAJB11, CCDC86, THRAP3, PSMA3, NUMA1, WDCP, RPL23A, PPIF, SBSN, SF3A1, SLC25A13, EIF3M, LDHB, DDX18, DNAJB12, DLST, PTPMT1, CCT4, PFKM, HAX1, HNRNPH1, NSF, EIF4A3, SNRPD2, CCT6B, TRPM4, CNOT12, NOC2L, TNRC6C, ANXA11, CAT, RRBP1, SLC25A15, NDUFA13, TAB1, ABCF2, ATP1A2, LACTB, JUP, HNRNPA3, CRBN, CHLSN, COA7, CAMK2G, MED8, ACTBL2, ELAVL1, VPS28, OBSCN, MTCH2, SLC3A2, SSRP1, RPL31, PSMA1, PYGL, G3BP1, EXOSC5, EZHIP, NME7, WDR36, MRPS35, GPHN, RPS11, DYNC1H1, WDR12, NIP7, MFGE8, NOP56, WDR3, RAF1, SEC23A, GEMIN5, KMT2E, DHX15, PSMA6, AP2A1, PPM1F, STK39, ATR, MRPS2, TRIM11, SMARCA2, PGAM5, LGALS3BP, MYO1A, MED31, LOXL4, YWHAH, ACOT7, PURA, RBM10, PDZD11, MRPL39, PRDX5, CSNK2A2, MED6, U2AF1, RPL27A, PDCD6IP, CHD1L, CLN6, MAPK1, MRPL19, DDX39B, ZNF207, L2HGDH, YIF1A, EIF2B2, C3orf38, RBMS3, BSG, TSLIG3B, HSP90AB1, KRT6B, EPRS1, AP1G1, TFG, WDR59, RUVBL2, MPP2, CCT8, PA2G4, MUC16, NUP85, HSPA5, KRT17, NDUFA11, KATNAL2, PCNA, MTHFD1, TGM4, SLTM, EIF6, PRR4, LOXL1, HNRNPU, LSM12, RAE1, UBAP2, CA5A, PPA1, FARSA, PARP12, TAB2, TIMM29, CEBPZ, RPL37A, CLTA, HNRNPC, SLC25A5, ILK, RBMS2, TRAF7, KLHL12, FBXO10, EIF3K, RPL19, U2SURP, RPL7A, S100A8, FBXO21, G6PD, TLN1, NID1, UTRN, CNOT9, DECR1, PCBP1, CHTOP, CPEB4, PNPT1, EEF1D, TUBB3, SRRT, ARID1A, TJP2, CBS, STK4, TOE1, PCLO, HTRA2, SNRPB, HNRNPR, UQCR10, SYNE3, LCN2, RRP9, SFXN2, TFB1M, GNL3, WNK2, ELAC2, DTX2, YWHAZ, DHX36, RAB13, CLTCL1, NAP1L1, PRKRA, TOP1, RPL18A, PTPN22, SEMG1, MRPL43, NEFM, TSG101, MAP3K7, OGT, NMNAT1, RPL13, LRCH3, DHX58, SDF2L1, GYS1, LAMB2, SEC24C, KPNA6, VPS4A, RPS9, ALG1, HADHB, KIAA0930, RPL27, LCP1, SLC25A3, SMPD4, SRSF10, S100A10, RPP25L, UGDH, DDX6, RHOF, GMPPA, TOP2A, SNRPD3, EEF1A2, PRKDC, MED22, RFC3, LDHA, FUS, CSRP1, ERLIN1, FBLN5, CKAP4, CPOX, MACROH2A2, RPLP1, WDR24, C17orf75, TIAL1, POLR2A, SFXN4, DHX29, CNN2, MRPS18B, MRPL1, RBM8A, TMEM33, TOP2B, TUBA1B, CPSF2, GALK1, FN1, SMU1, MRPS34, PABPC3, GRB2, WDR18, ZC3H12D, ALDOA, LRPPRC, SYNPO, SYNE1, RNMT, JCHAIN, MRTO4, TUBB4A, SNRPB2, GEMIN4, IMPDH2, BPIFB1, CSRP2, ELP1, MUC5B, TRIM32, HNRNPUL1, MRPL14, XRCC5, MSH6, SEC31A, CTSD, TGM2, ABCB10, PGK1, TUBB8, DDB1, ANXA7, DRG1, VARS2, TAT, ALDH18A1, SUB1, UQCRQ, EIF4A2, HP1BP3, NSUN2, RPL24, FBL, CNP, RBM7, PISD, TRAPPC5, HDAC6, XIAP, RBBP4, SAFB, SRP14, MED17, YWHAQ, RPS15, AXL, SF3B6, KHDRBS1, CAPN2, PYCR3, EIF4E2, SNX5, MRPS26, TRA2A, DCXR, CEP76, SNX6, NUP214, ARAP3, MRPS11, TJP1, DPF3, TNRC6A, DNAJA1, CAMK2D, SPTAN1, DECR2, RPL8, DDX41, MIA3, GIGYF2, VPS13B, MCCC1, SKP1, TGM1, AHSA1, DHX9, ABHD14B, POMGNT2, BCCIP, SSBP2, PTGR3, MRPL4, DDX20, TXNDC5, KRT2, TUBAL3, PKP2, POLD1, RNF31, SEMG2, IGF2BP2, RBM6, EWSR1, CBX3, KCTD3, METTL17, S100A9, LDB1, WDR74, RPS12, RPS2, CHERP, AAAS, AP1M1, MED23, PDIA3, LRRC40, ILF2, BUB3, MRPS16, ATAD3B, SLC25A10, PURB, BOP1, NNT, BPIFA1, MEX3C, CNOT7, MRPL9, CTNNA1, RUVBL1, TMEM223, NIFK, UFD1, SLC25A4, SSBP4, XRN2, PAN2, DNAJA2, MRPS17, PFN2, HMGB2, WDR5, HNRNPA2B1, NDUFS2, ATAD3A, PRDX6, SFXN3, UPF1, DUT, PXDN, AHCY, SUPT16H, OPA1, PLCD3, DNAJB2, ATXN2L, PTCD3, PRMT1, COPG1, SRSF9, LSM3, USP9X, RPL7, SMC4, DNAJC11, PRPF6, PFKP, AKAP8L, ABCB7, PANK4, PRKAA1, VPS29, PSPC1, MCCC2, STRAP, PFN1, SERPINB12, EIF2A, ATAD3C, RPS3A, PTBP1, PNN, SF3A3, MED13L, G3BP2, BLMH, BCKDK, CAD, EPB41L3, EEF1B2, TAF15, ATP1A1, LPP, ASNS, PTRH1, SLC25A32, SNRPC, SERPINH1, RCC1, SDHB, TM9SF3, EMG1, MSH2, DSP, HSD17B8, MAGED2, HIC2, DDX28, RBM25, FUBP3, RPS16, NKRF, TUBA1C, H1-4, DYNLL1, RPLP2, SWT1, AGO2, MRPL24, VPS13C, MRPL15, YTHDC1, FAM120B, PAAF1, RPL10, RBM14, KRR1, HELZ2, NUDT16L1, ATXN2, SNW1, SRRM2, RFC4, COXFA4, HNRNPM, FXR1, CMSS1, SMARCD1, NDUFA5, ACACB, RPL21, TBC1D10B, OASL, GTPBP10, NUP43, TSEN34, SMARCC1, LGALS3, CLTC, EXOSC4, SLC25A19, DPF2, RPL32, COL12A1, ALDH9A1, SLC25A11, IMP3, MRPS15, DNAJB6, RPL13A, RRM1, VPS51, FBXO3, TKT, RPS19, RTL9, P3H1, CCT7, RRP1, RPN2, LMNB2, PRRC2C, TGM3, PGPEP1, FHL2, LRRC59, RAP1GAP, CDC42EP1, IGF2BP3, SRP9, MED12, CAPZB, PRB3, UQCRC1, SIL1, MRPS5, CBX5, SHMT2, C1QBP, RPL14, CIRBP, CSTF1, SNU13, PABPC4, NUDCD1, MED4, PHB1, RPIA, SF3B1, TNRC6B, UBAP2L, ARHGEF2, AGL, NXN, CTSG, ADISSP, LMNB1, METTL13, STAT3, FHL1, NUDT21, TRIP13, KPNA1, TTN, PTPRR, EMD, BPIFB4, CNOT1, TRAPPC14, VWA8, PARL, MED30, DNAH10, RBM4, ARF4, HK1, UTP23, FSCN1, DNAJA4, EFEMP1, KIF1A, EIF3A, ACTR1A, COX20, ESYT1, TRAPPC1, BPTF, SEMA6A, MRPL49, EIF3L, PPP1R13B, CSE1L, PPP2R2A, H1-2, GAA, SACS, WDR11, HSPD1, SMC1A, PIGR, MRPL17, ACTR2, TCP1, HSD17B10, LYZ, VPS35, EIF3I, UPP1, MRPS23, LOXL2, CHP1, DDX49, EIF3D, KLK10, PPIA, CSDE1, ERAL1, PUM1, MYH15, SPEG, HSPA8, PPP1CB, PRB4, GCN1, VCL, SFPQ, UGP2, TAOK1, GALC, HSP90B1, SERBP1, WDFY1, SRSF6, PM20D2, SF3B2, AFG3L2, KLHL13, MAP4, IMPDH1, ATP5MF, CTPS1, SEC22B, PTK2, RPL17, LGALS1, NIPSNAP1, RPS18, STAT1, GPN1, DNAJC9, KPNA2, MLF2, MAGOHB, RARS1, PRNP, NGRN, TRAPPC4, NUDC, NDUFAF5, MED18, GMPS, TPM3, MATR3, GRWD1, IPMK, SUPT6H, MLEC, CAPRIN1, ERI1, OPLAH, BCL7B, EIF3F, SLC25A1, PIP, GMPPB, RSU1, TXN, SCAMP3, POLR2D, TMEM70, MACROH2A1, PFAS, GSTP1, ACADM, TRIO, RPL38, RPL29, MDH1, RIPOR1, EIF3G, PPP6C, ALG13, ARID1B, MRPL22, TSLIG3A, SRSF7, NES, NUDT1, RPL36, SEC23B, MED15, DARS1, PSMC5, IQGAP1, NPEPPS, SMARCD2, FLNB, ACTR1B, NAT10, SEC24D, SRI, NUDT4, NPLOC4, MTCH1, TPP1, MYCBP2, HNRNPA0, RCC1L, DSC1, SRSF3, ATP5MG, MYO1D, GANAB, SRPK2, LARP1, RCN2, RFC5, STIP1, FABP5, RRP12, ILF3, PALLD, RPUSD3, SEC13, ZFP36L1, CPSF6, BYSL, PDIA6, EPPK1, STRBP, ATP4A, WDR33, NUP93, VARS1, NDUFA12, RPAP2, SLC25A22, KLK3, TRIM28, GOT2, HNRNPAB, DMBT1, MPO, HDHD5, TWF2, ACTL6A, NONO, OXSR1, ACTB, IMMT, GART, BAG2, A2ML1

Column: 41598_2017_13441_MOESM2_ESM.xlsx-Iso1-Gene_Name; 41598_2017_13441_MOESM2_ESM.xlsx-Peptides_Iso1-Gene_Name
Caption: We investigated NudCD**1**  Supplementary Table 1
Genes (161): TRAPPC10, LDHB, FBXO21, XRN1, PSMD5, CLTB, FAR1, PPP2R1A, ACLY, LAMA5, NIPSNAP2, SMCHD1, LOXL1, KCTD21, FADS2, TRIO, CDK8, IMPDH1, ASL, PAICS, MAGED1, EDEM3, STAT3, NOS2, TUBAL3, HIC2, S100A10, RPIA, CLU, WDR5, GRB2, POLR2C, LAMB2, FBN2, LAMC1, CSNK2B, HSP90B1, VPS28, FBLN1, BPTF, RPTOR, KCTD3, MED14, MED30, MEX3C, WDCP, PALLD, SND1, CBFA2T2, MSH6, KLHL12, GRPEL1, CAMK2D, MED18, AGO1, GRWD1, UGGT1, ELOC, CNOT12, POLR2G, PDPR, UTRN, MED27, EWSR1, SSC4D, CPSF2, POLR2H, RAF1, PPP2CA, AXL, TRMT112, PSMG2, ARF5, SEC16A, CTNNB1, TRIM11, MED6, CBFB, RPL10, AGO4, COXFA4, FKBP10, POLR2D, EXOSC7, AHCYL1, NUDC, MED8, SON, APOB, COPG2, VPS13C, SIRT6, FAM91A1, GEMIN4, RCBTB1, SSBP3, CHD1L, MED23, PLOD3, NUP93, COPA, MED24, USP9X, DECR2, MAP3K7, MED4, ARHGEF2, DCXR, WDR24, RSU1, PCDH15, LSM3, MOCOS, TRAF2, MED16, FHL3, NUP155, CAPNS1, NDUFA5, NXN, WDFY1, TAGLN2, SSBP4, DUT, MED12, AKAP8L, DNAJC9, MED13L, TRIM47, HDAC1, MRTO4, SRSF10, SNX5, COPB1, DHX32, P3H1, CAPN2, RFC2, KLHL13, SRI, MED13, EIF4E2, MED17, HSD17B8, DDOST, SIL1, FN3KRP, RNF213, MED1, DHX15, PARP12, LRCH3, PRPS1, YWHAG, FBXO3, ERI1, CPSF4, RAE1, ABCD3, TAB1, ARCN1

Column: 41598_2017_13441_MOESM2_ESM.xlsx-Iso2-Gene_Name; 41598_2017_13441_MOESM2_ESM.xlsx-Peptides_Iso2-Gene_Name
Caption: We investigated NudCD**1**  Supplementary Table 1
Genes (52): SNRNP200, ACACA, CAMK2G, PRPF19, ACLY, DERA, TRIM68, AARS2, SSBP3, XIAP, AP2A1, LOXL1, APOBEC3B, GML, PPP3CA, SMARCB1, SEPTIN2, UBTF, SSC4D, EXOSC7, BAG4, CRBN, CTNNB1, CPSF1, DIMT1, WDFY1, SEH1L, NME7, MED4, FBXO21, UPP1, STAT1, RPP25L, DNAJC9, AHNAK, SLC1A5, TIMMDC1, DTX3L, FECH, SEC13, PIGT, LDHB, LOXL4, GYS1, EHD3, ALDH16A1, IQGAP1, PAICS, FBLN1, LDB1, ABCD3, DDX21

Column: 41598_2017_13441_MOESM2_ESM.xlsx-Iso3-Gene_Name; 41598_2017_13441_MOESM2_ESM.xlsx-Peptides_Iso3-Gene_Name
Caption: We investigated NudCD**1**  Supplementary Table 1
Genes (72): PPP2CA, DTX2, MED20, MED23, KLHL13, ELP1, COL12A1, PLOD3, WDR24, DNAJB2, GML, PALLD, FBXO21, CLEC11A, AGRN, STK32B, LDHB, OPLAH, RAF1, MAGED1, LARP7, RPP25L, SRP9, SQOR, MED27, SMU1, SAV1, EPPK1, EDEM3, AP1G2, LACTB, NME4, XRN1, KCTD3, TUBB8, SSBP4, ATR, RCC1, MED13, NUP155, MED16, FAR1, RPL4, SPTLC1, TAB2, DDX41, MED17, DECR2, SMARCB1, SMARCA4, RNF213, HAX1, TRIM68, LOXL4, KLHL12, LAMA5, DPF3, OAS3, NOS2, MED11, SERPINH1, MED14, HDLBP, LAMC1, SSC4D, KIF1A, RCBTB1, LAMB2, ABCC9, FBLN1, RBM6, MYCBP2

Column: 41598_2017_13441_MOESM3_ESM.xlsx-DHX15_GFP_IP-Gene_names
Caption: identified by immunoprecipitation experiments followed by mass spectrometry analysis (Fig. 6A and Supplementary Table **2**)  Supplementary Table 2
Genes (584): RPL7A, PFKM, PRKDC, PYCR1, CMTR1, RPL8, RPLP1, ATXN2, SF3B3, WDCP, TUBB6, MLEC, KRT77, SMARCC1, ACTN1, SF3B6, SNRNP200, YWHAQ, RPLP2, S100A8, PPIA, RPS25, TIMM50, OTUD5, FAF2, RPS5, DHX36, MRPS34, FXR2, SLC2A1, GFPT1, SF3B1, SEH1L, DNAJA3, SLC25A3, TFG, DNAJA2, MRPL17, RPL11, ILF2, PLOD1, HSD17B4, RPL7, TUFM, GRN, ZCCHC3, PRKRA, TCP1, RPS4X, MRPS23, POLDIP2, VIM, TIAL1, TSLIG3B, SF3B2, FLNB, RPS28, RP1, FABP5, SRSF11, SEC16A, RPL15, PRMT1, RPS29, YWHAZ, UBASH3B, MRPS14, UPF1, RPS23, TUBA1A, PABPC1, SEC24C, XRN2, AGL, RTRAF, RPL18, H4C1, DTX3L, SLC25A13, HNRNPR, RPL9, PURA, ACACA, PYCR3, H1-1, PDIA6, LANCL1, PPIP5K2, RPS3, JUP, MRPS26, CAD, RPL23A, XRCC5, EIF4A3, RPS8, ERAL1, KCNQ1, PABPC4, MMS19, UQCRC2, RPL17, EIF3A, U2SURP, HACD3, FLNA, KRT4, TRIM25, LOXL4, DSP, RNH1, MATR3, EPS8L2, MOV10, TSLIG3A, TARDBP, LOXL2, HSPA9, SF3A3, MAP4, RPS6, FLG2, NONO, RPL10, KRT8, TUBAL3, RPS3A, MRPL49, SDHA, SNRPD3, TFAM, EIF3B, MRPL3, FUBP3, ZG16B, PRC1, NCBP2, OXSR1, RPL5, RBM3, CHERP, EIF4A1, RPL14, TRA2B, ATP5F1C, HSPA8, KRT10, EIF2S1, YTHDF2, SMARCD2, KPRP, AHCY, XRCC6, FARSA, SNX9, NMD3, LARP4, RPS18, SEC31A, MTHFD2, RBBP4, ARID1A, POLR2B, TNRC6B, RTCB, RPL13, EIF4G1, ARGLU1, RPL36, IGF2BP3, MRPL4, DDX21, DSC1, CCT3, SSBP1, NUDT1, RPL37A, RACK1, EEF2, CCT8, MED1, SNRPD2, GMPPA, TINAGL1, KAT2A, KRT2, RPL22, MTHFD1L, SMARCC2, EIF3I, HSPD1, PABPN1, HNRNPAB, DHX30, MED4, RPL35, RPS11, SYNE1, SNRPF, SF3B4, RPL34, KHDRBS1, MRPS22, SNRPA1, SCAMP3, SRSF3, RPS10, SNRPC, BAG2, KRT78, EIF3F, MCM5, MRPL19, S100A14, NDUFA9, SF1, STK39, LRRC59, MRPS25, RPL10A, HNRNPH3, LTV1, SFPQ, SLC25A19, EIF2AK2, FLNC, ALYREF, DAP3, DDX17, PARP1, NUCLEOLIN, MSH2, IMPDH2, TFIP11, DARS1, PSPC1, CNOT1, EXD3, RPL19, H1-4, RPL31, SMARCA4, CSDE1, HSPA1L, RPL38, RPS12, PKM, RPL30, HNRNPA1, SEC13, ATP5PO, RAB34, ZNF207, RPL6, ACOT9, MCCC2, RAMAC, PARP9, PCBP1, TCF20, SS18L1, SSB, KPNB1, TUBB2B, PAXBP1, DPM1, SF3A1, TRIP6, RPS13, TUBB4A, ELOVL7, TOMM40, PIP, LMNA, S100A16, RPL35A, NEB, PFN2, STAU1, LGALS7, SRSF5, RPN2, SMARCD1, TUBB2A, ALB, HNRNPM, TPP1, LGALS1, HSFY1, SRSF6, SERBP1, RPS24, SERAC1, KRT6A, CCT2, KIAA0930, SMARCA2, NCBP1, AHNAK, CPSF3, EIF3K, ABHD14B, DNAJB2, S100A9, ACTL6A, MIOS, TNRC6C, RPL22L1, FMR1, AGO3, G3BP1, HNRNPK, RPL4, SNRPE, TXN, RPS21, EEF1G, DHRS2, DNAJC10, RBM17, DSG1, EIF3D, HNRNPDL, AP1G1, SRSF7, ELAVL1, LUC7L3, SSC4D, KRT13, ATP5F1A, RPS15A, RPL23, MTCH2, KRT19, SNRPD1, PSMA3, MAT2A, DCD, RPS9, RBMS1, RPL27A, RBM14, RBMS2, SEC23B, SEC24B, GPATCH8, SNRPB2, LGALS3BP, HSPB1, EIF2S2, DNAJA1, EFTUD2, APOBEC3F, EIF3M, KRT18, CPSF7, GAK, SNX1, BCKDK, EWSR1, HNRNPH2, PRH1, NKRF, HSD17B11, GAPDHS, RPL28, SLC25A6, FBLN1, SYNCRIP, MCM7, GAPDH, CAVIN1, SLC25A12, ATP5MG, COA7, VCP, RPS27L, DDB1, WDR6, YBX3, RPS27, MRPS27, SMARCB1, YBX1, SRSF2, TAF15, SFXN3, MRPS35, EIF3E, DTNA, RPL12, DOCK4, CSTF1, FUS, HSPA1A, RBM10, RPL29, SLC25A11, PUM1, U2AF2, NDUFS3, RPS7, UTS2, SLC25A4, PTBP1, SRSF1, DPYSL2, LGALS3, PLBD2, RPS14, MVP, UNC45A, HNRNPU, RPL27, PCMT1, DOP1A, G3BP2, LSM14B, SUB1, CSE1L, TBC1D10B, YTHDF1, DNAJB11, MTHFD1, ILF3, LUC7L2, TRIM32, RPS19, MCM3, RPL18A, SEC23A, ARL6IP4, SRP14, BCL7A, CPNE2, BUB3, MAGEB2, MRPS9, F2, RPL3, ENGASE, BBX, SLC25A1, H1-0, SFXN1, HNRNPH1, RALY, DAZAP1, PPP1R3B, HNRNPL, SMARCD3, PHGDH, CCT4, CDC25B, TIA1, IGF2BP2, HSPG2, CFL1, SLC16A1, FHL2, UQCR10, HNRNPD, FASN, NDUFS2, HSP90AB1, PARP2, TMEM33, MYO1C, CDK9, HDAC6, ABCF1, ERP44, TMEM63A, GCFC2, NPM1, CUL9, SRCAP, NUDT21, RPL21, SACS, ALDH18A1, DHX29, DHX15, CLTC, TGM1, PYGB, RPS16, CAV1, EIF3L, ERH, TUBB, PARD3, RPL32, SF3B5, KRT1, NADK2, LRPPRC, HNRNPF, AGO2, ARID1B, NUP155, KRT16, KRT5, SNRPA, ABCF2, KRT17, AHSA1, DDX42, EXOSC4, KRT14, FAM120A, SRRT, CARM1, TUBB4B, EPRS1, SEC24A, SNRNP70, MRPS17, RECQL, MRPS7, ZZEF1, FXR1, MRPS16, DDX5, RFC4, RPL24, STRAP, PHB2, RNMT, RPS15, PRDX1, MYH9, HNRNPUL1, DDX6, TUBB3, CMSS1, HNRNPA3, MAGEA4, H1-10, LARP1, HTRA2, PKP2, RPS2, NIPSNAP1, DHX9, CAPRIN1, PFKL, MRPS18B, NUDCD1, PURB, KATNAL2, RPS20, CLTA, CTSD, CPNE3, ACTG1, SMARCE1, KRT9, FAU, KHSRP, DPF2, MED15, CTPS1, TGM3, KPNA2, HSPA5, MRPS2, HNRNPA0, PYGL, FLG, SLC25A5, SRSF9, HNRNPA2B1, PLEC, PUF60, ASNS, DDX1, TUBB8, PCNA, ARHGAP39, TTN, LYZ, EIF4E, SNX8

Column: 41598_2017_13441_MOESM3_ESM.xlsx-DHX15-Gene_names
Caption: identified by immunoprecipitation experiments followed by mass spectrometry analysis (Fig. 6A and Supplementary Table **2**)  Supplementary Table 2
Genes (29): SF3A1, SF3A3, PCMT1, NKRF, SF3B3, LOXL4, SF3B5, DDX42, PPP1R3B, BBX, RBM10, SNRPA1, EIF3I, TFIP11, SF3B2, CHERP, SF3B1, LOXL2, NUDCD1, SF3B6, SLC25A3, DOCK4, DHX15, SF3B4, RBM17, MRPS18B, GCFC2, CMTR1, SNRPB2
